Paper: PMC12313224
Gene lists read by software from the paper's tables and supplementary files (Rummagene). Names were converted to human gene symbols, whatever the organism studied; row order is not kept.

Column: v1.xml-TABLE_3-Gene
Genes (25): ACOT7, BARX1, C16orf89, CCNB2, DSCC1, EIF4EBP1, ELOVL6, GPAM, KIF1B, MSI1, MYRIP, NRL, OIP5, P2RY6, PPEF1, PRDX1, PSMA4, PTPN9, SLC25A10, SLC51A, SMIM13, TFF2, THBD, UBN1, ZAR1L

Column: v1.xml-TABLE_4-Gene
Genes (57): ADAD2, ADAM2, ADCY4, ALKBH1, AMPD1, ANKRA2, ATG14, ATP1A4, BOD1, CCDC89, COMTD1, CPLX4, CREBRF, CSAD, FAM107A, FAM47C, FGF20, GYPB, HIPK4, HOXD9, IDUA, IGSF21, ISLR2, KDM4E, LIPT1, LTBP4, LY6G5B, MAP2K5, METTL25, MICA, MYRIP, NME7, NPFF, NTN4, OLR1, PCBD2, PHF1, PYCARD, RAPGEF3, RASGRP4, SAXO6, SERPINA3, SH3BGRL3, SHROOM1, SPSB3, SRSF5, SYT6, TMEM178A, TNNT3, TTC23, VSIG2, YPEL4, ZBTB4, ZCCHC7, ZNF641, ZPLD1, ZYX
